Gene lists read by software from the paper's tables and supplementary files (Rummagene). Names were converted to human gene symbols, whatever the organism studied; row order is not kept.

Genes (13): ACTB B2M GAPDH HMBS HPRT1 IGF1R RPS18 SDHA SOX9 TBP TOP2B UBC YWHAZ
Column: pone.0122515.s005.xlsx-Blad1-FS1_samples; pone.0122515.s005.xlsx-Blad1-Unnamed_2; pone.0122515.s005.xlsx-Blad1-Unnamed_4; pone.0122515.s005.xlsx-Blad1-Unnamed_6; pone.0122515.s005.xlsx-Blad1-Unnamed_8; and 7 more
Caption: of geNorm and NormFinder differed from their outputs on the RefFinder platform (S1 Document, **S3**)  Stability measures from all algorithms for the FS1 samples.(XLSX)  Click here for additional data file

Genes (12): ACTB B2M GAPDH HMBS HPRT1 IGF1R SDHA SOX9 TBP TOP2B UBC YWHAZ
Column: pone.0122515.s006.xlsx-Blad1-Unnamed_8
Caption: and NormFinder differed from their outputs on the RefFinder platform (S1 Document, S3 and **S4**)  Stability measures from all algorithms for the CIS samples.(XLSX)  Click here for additional data file

Genes (11): ACTB GAPDH HMBS HPRT1 IGF1R RPS18 SDHA SOX9 TBP UBC YWHAZ
Column: pone.0122515.s001.docx-1-Gene_name
Caption: software packages of geNorm and NormFinder differed from their outputs on the RefFinder platform (**S1 Document**)  Output from the RefFinder software using the raw Cq values as input data.(DOCX)  Click here for additional data file

Genes (12): ACTB GAPDH HMBS HPRT1 IGF1R RPS18 SDHA SOX9 TBP TOP2B UBC YWHAZ
Column: pone.0122515.s001.docx-4-Pearson_correlation_coefficient_r_by_BestKeeper; pone.0122515.s001.docx-10-Pearson_correlation_coefficient_r_by_BestKeeper

Genes (11): B2M GAPDH HPRT1 IGF1R RPS18 SDHA SOX9 TBP TOP2B UBC YWHAZ
Column: pone.0122515.s001.docx-7-Genes

Paper: PMC4380439
